Paper: PMC6389798
Gene lists read by software from the paper's tables and supplementary files (Rummagene). Names were converted to human gene symbols, whatever the organism studied; row order is not kept.

Column: Table_11.xlsx-Sheet1-Unnamed_1
Caption: that the prognostic model based on the genes involved in the “RNA processing” hallmark (**Supplementary Table S11**)  Click here for additional data file
Genes (94): SEH1L, PPP6R2, UBE2G2, SETD1B, ACAD11, PLXNB2, SLX9, FITM1, AP1B1, NCOR2, RRP1B, CLIP1, SGK2, KCNH6, PTPN2, SIN3A, STARD9, PSMG2, TTC3, VGLL4, TRAK1, RNFT1, SLC13A2, CBS, NPFF, MED13L, HNRNPF, SPTBN5, PARG, ULK3, LTB4R, RANGAP1, USP6, ZDHHC11, CEP76, GRAMD4, EWSR1, FAN1, BDP1, SLC25A17, CSTB, KHDC4, PRDM15, APPBP2, PTPN23, PARP6, ATXN10, TNFRSF25, MLXIP, MPPE1, JOSD1, PDXK, THOC5, WDR4, RBM25, CPT1B, PILRB, SCAPER, DHX40, METTL2A, HECTD4, CDH16, NRIP2, BRD1, PGBD3, METTL2B, HNF1B, NPIPB7, USP32, MATCAP1, CCDC92, SUN2, PHF5A, PICK1, MYO15B, ZBTB14, SBF1, CYP2B6, TADA3, TOP3B, NT5DC3, MICALL1, RAF1, DGKE, SETD4, TOM1, RBM5, PAQR6, ZBED4, GOLGA6L9, ASCC2, NDUFV3, ZFC3H1, DYRK1A

Column: Table_10.xlsx-Sheet1-Unnamed_1
Caption: as “Mitotic cell cycle” (p-value = 1.9200e-20), and the genes involved in this community (**Supplementary Table S10**)  Click here for additional data file
Genes (51): BLM, DOCK6, KDM3B, WDR6, E2F1, KRI1, MCM4, HARS2, CEACAM20, PSRC1, ZNF653, PRC1, MXD3, POLG, FANCI, SMARCA4, CDCA3, KEAP1, ESPL1, TICRR, KIF23, PLK1, FAM53C, FOXM1, VAMP1, TPI1, CCDC150, CCNF, DHX30, QTRT1, CIT, PRKCSH, CDC37, POLQ, SPAG5, DNM2, CDC20, IK, ZNF589, NISCH, SLC44A2, CDC25C, KIF20A, AURKB, CCDC18, CTNNA1, ILF3, DNMT1, SNRPA1, HMMR, CENPF
